Gene lists read by software from the paper's tables and supplementary files (Rummagene). Names were converted to human gene symbols, whatever the organism studied; row order is not kept.

Genes (17): ADCY9, CCN1, EGR1, EPHB4, FOSB, FRZB, IFI16, IGF2, MCAM, MTSS1, MYL4, PDIA3, PLA2G2A, TIMP1, TRPC4, VEGFD, ZBP1
Column: btn142.nxml--Unnamed_0
Caption: the significant DV genes discovered from the four human disease datasets are presented in **Table 7**  Some significant DV genes discovered in the four human disease datasetsDatasetStearmanIL6*IL8RA*STARD7*JUNB*ADCY9IFI16IGF2MTSS1HaslettPLA2G2ATIMP1PDIA3FRZBMYL4HongFOSBCYR61EGR1FIGFMCAMCardioGenomicsMCM4*SMAD3*EPHB4TRPC4ZBP1

Paper: PMC2718620
